Gene lists read by software from the paper's tables and supplementary files (Rummagene). Names were converted to human gene symbols, whatever the organism studied; row order is not kept.

Genes (22): ABCB11, ABCA8, ABCA4, ABCC5, ABCA13, ABCC9, ABCA2, ABCC6, ABCD4, ABCA5, ABCB4, ABCA7, ABCC1, ABCC3, ABCC12, ABCB9, ABCA3, ABCB1, ABCG1, ABCA12, ABCF2, ABCA10
Column: 12884_2021_Article_3595.nxml--Gene
Caption: For these 4**2**  Forty-two potential pathogenic novel ABC mutations were identified in 151 Han Chinese patients with ICP diseaseABCA4ABCA12a,bABCA13aABCB1ABCB4ABCB4a,bABCB5a,bABCB11ABCB11a,bABCC2a,b,cABCC3a,bABCC9a,bABCG2a,bABCA2a,bABCA2ABCA5ABCA7ABCA8ABCA10a,bABCA12ABCA13ABCB9ABCC1ABCC3ABCC5ABCC6ABCC9ABCC12ABCD4ABCF2ABCG1a,bABCA3ABCA10ABCG1

Paper: PMC7866704
